Paper: PMC9132954
Source: Rummagene, which extracts columns of genes from supplementary tables. Genes are given as human symbols even where the study used another organism, and not in the table's order.

Column: 41598_2022_Article_12954.nxml--B
Caption: in Breast Invasive Carcinoma. Among 1108 Breast Invasive Carcinoma patients, FOXPs were changed in **2**  Mutual-exclusivity analysis between FOXPs and multiple-immune checkpoints in BRCAPVRNECTIN2CD70TNFSF4VTCN1CD86HHLA2TNFRSF14CD200ICOSLGPDCD1CD48CD80PDCD1LG2VSIRTNFSF18CD274LGALS9CTLA4
Genes (19): TNFRSF14 CD48 VSIR PDCD1 TNFSF4 PVR CD86 PDCD1LG2 LGALS9 HHLA2 NECTIN2 CD200 ICOSLG TNFSF18 CTLA4 VTCN1 CD70 CD274 CD80

Column: 41598_2022_12954_MOESM1_ESM.xlsx-Sheet1-Table_S1_Comparison_prediction_performances_of_promising_biomarker_for_BRCA
Caption: analysis using ERBB2, BRCA1 and BRCA2 as controls. As showed in (Fig. 3B) (Table **S1**)  Supplementary Table S1
Genes (7): FOXP3 FOXP2 BRCA1 ERBB2 FOXP4 BRCA2 FOXP1
